Paper: PMC10757219
Gene lists read by software from the paper's tables and supplementary files (Rummagene). Names were converted to human gene symbols, whatever the organism studied; row order is not kept.

Column: AME2-6-573-s002.docx-0-Unnamed_0
Caption: a 7500 real‐time PCR detection system (Applied Biosystems). The primers are provided in Table **S1**  Table S1  Click here for additional data file
Genes (11): CCND1 SPARC PF4 ITGA5 RUNX2 CDKN1B COL1A1 CDK4 SP7 SPP1 GAPDH
